Paper: PMC11279608
Source: Rummagene, which extracts columns of genes from supplementary tables. Genes are given as human symbols even where the study used another organism, and not in the table's order.

Column: pharmaceuticals-17-00910.nxml-Table_3-Year_2020
Genes (6): RNF43 BRAF ERBB2 FGFR2 MRC1 IDH1

Column: pharmaceuticals-17-00910.nxml-Table_3-Unnamed_2
Genes (8): ERBB2 IDH2 IDH1 SLURP1 FGFR2 BRAF ERBB3 KRAS
